Paper: PMC11940834
Gene lists read by software from the paper's tables and supplementary files (Rummagene). Names were converted to human gene symbols, whatever the organism studied; row order is not kept.

Column: epigenomes-09-00009.nxml-Table_2-Gene
Genes (7): MAD1L1 ATP6V1H ZNF3 CDC27 TBL3 CAND2 CYTH1
